Paper: PMC2790902
Source: Rummagene, which extracts columns of genes from supplementary tables. Genes are given as human symbols even where the study used another organism, and not in the table's order.

Column: gkp787_nar-01674-c-2009-File002.xls-Table_S6-Cell_Cycle
Caption: [Supplementary Data]
Genes (69): BCL2 AR ALB NME1 CCNE1 CDK2 JUN SP1 MMP9 PTEN PRKCZ PLG VGF TP53 PRKCE PRL PRKCB CTNNB1 CSF1 BRCA2 IGFBP3 CTSD AKT1 PRKCA TENM1 FGF8 TYK2 ESR1 CSF3 ESR2 SRC PDPK1 CCND1 SHBG MMP11 MYC SERPINE1 ATM FOS FGF3 BMP6 PRKCD BAX PGR PRKCG TGFB3 BRCA1 TSG101 ERBB2 NR4A1 RB1 EGR3 KLK13 EGFR TGFB2 IGF1 TGFB1 PRKD1 COL4A2 ERBB4 CDK4 IGF2 EGF INS MAPK3 TGFA PCNA TNF FGF18

Column: gkp787_nar-01674-c-2009-File002.xls-Table_S7-Gene_Name
Caption: [Supplementary Data]
Genes (28): RPLP1 RPL38 RPL27 RPS10 RPS15 RPL19 RPS11 RPL8 RPL32 ACTG1 RPL29 RPS12 ACTB RPS18 RPS9 RPL13 RPS16 H3-3A RACK1 UBC RPL11 RPS19 RPL10 RPS2 RPL37 RPS14 UBB RPS5
